Paper: PMC10938465
Gene lists read by software from the paper's tables and supplementary files (Rummagene). Names were converted to human gene symbols, whatever the organism studied; row order is not kept.

Column: HEM3-8-e56-s002.docx-5-Gene
Genes (24): IRF8, MRS2, ZNF613, HTATIP2, BMPR1A, MLF1, FAM24B, DHX57, PLXDC2, TSTD1, PRDX1, SAMHD1, PRAME, SKAP2, SPARC, LIX1, ANXA5, KLRC3, TPRG1, KLRC4, FSTL5, DAB2, CUZD1, CASD1

Column: HEM3-8-e56-s002.docx-5-Gene_1
Genes (25): KCTD12, PLXNA1, KHDRBS3, SRCIN1, CYBB, PTGES3L-AARSD1, ABHD4, PRKAR2B, SMIM10, GRID1, LRRC26, KRABD3, ZNF28, GPRASP3, DENND5B, TMEM254, ATP8B4, IL2RG, PLCB1, RIN3, PPM1H, S100A7A, AARSD1, PLEK, PCDHGC3
